Paper: PMC13679284
Gene lists read by software from the paper's tables and supplementary files (Rummagene). Names were converted to human gene symbols, whatever the organism studied; row order is not kept.

Column: 13041_2026_1333_MOESM1_ESM.xlsx-Table_S3_AL_down_circRNA_miRNA-Unnamed_1
Genes (15): ARAP2, CCDC7, CPSF6, DZIP3, FAT1, FBXW7, FMN2, GIGYF2, ICA1, PTPRD, QSER1, RALGAPA1, SCLT1, SEPTIN11, ZNF800

Column: 13041_2026_1333_MOESM1_ESM.xlsx-Table_S4_AL_up_circRNA_miRNA-Unnamed_1
Genes (7): BAZ1A, BPTF, DNAJC2, GLI3, LARP4, SETD2, SKIL

Column: 13041_2026_1333_MOESM1_ESM.xlsx-Table_S5_IL_down_circRNA_miRNA-Unnamed_1
Genes (12): ARAP2, ARID1A, CCDC7, CPSF6, DZIP3, EPB41L2, ERBIN, FMN2, GIGYF2, QSER1, SPATA7, ZBTB44

Column: 13041_2026_1333_MOESM1_ESM.xlsx-Table_S9_NAWM_up_miRNA_mRNA-Unnamed_1
Genes (242): ABL2, ACVRL1, AGO3, AKAP1, AKT1S1, ALDH9A1, ANGPT4, APAF1, ARHGDIA, ARSA, ASB6, ATM, BLOC1S3, BTN3A2, C10orf67, C1orf174, C1orf50, CADM2, CASTOR2, CBFA2T2, CBX6, CCL22, CCNF, CD209, CDK6, CDKAL1, CELF1, CENPN, CEP97, CHCHD3, CLCC1, CLOCK, CLSTN1, COPA, CSK, CTNND1, CUBN, CYBRD1, CYP20A1, DBT, DCD, DFFB, DNAJC10, ELK1, ENAH, EVI5, FBRS, FBXO45, FBXW2, FBXW8, FGF19, FHL2, FOSL1, FOXK1, GALNT10, GALNT6, GJA5, GK5, GLUL, GOLGA3, GPRC5A, GTF2F1, GTF3C1, GTPBP10, HOOK3, HOXB6, HYCC2, IBA57, IDS, IKZF3, ILK, IP6K1, IRGQ, KAT6A, KDM2A, KDM6B, KLK10, KLK4, KNL1, LACTB, LIN7C, LLGL1, LRTOMT, LUZP1, LYN, MAFF, MAN2B2, MAP2K4, MAP2K7, MAP3K9, MAPK1IP1L, MAPK8IP3, MAVS, MED17, MEF2D, MEMO1, METTL2B, MFN2, MIDEAS, MLF2, MLLT1, MLX, MPRIP, MXRA7, MYL12A, NAB2, NCEH1, NCKAP5L, NDEL1, NDOR1, NECTIN1, NEURL1, NF2, NFIC, NFIX, NIBAN2, NIPA2, NKD1, NMUR1, NPR1, NSD1, NT5DC3, OAS2, OLA1, OLFML2A, ORAI2, PAK4, PCSK6, PDP2, PEG10, PFN2, PGPEP1, PHACTR4, PHF19, PHF8, PIP4K2C, PLAGL2, PLEKHM3, PLXDC2, PNMA8B, POLR1G, PPM1D, PPP1R11, PPP1R9B, PPP2R1B, PRKCA, PTGIS, PTPN2, RAB11FIP1, RAD54L2, RAP1GAP2, RASA4, REXO1, RGS19, RGS6, RHOA, RNF125, RNF170, RNF24, RNF4, RTL8A, SAMD4B, SCN2B, SEC14L4, SEC22C, SEPTIN14, SHOX, SLC11A2, SLC12A7, SLC26A2, SLC27A1, SLC35E1, SLC35E2B, SLC39A11, SLC39A9, SLC4A1, SLC60A1, SLC7A5, SLC9A8, SNX27, SNX3, SOAT1, SOCS7, SOD2, SPIB, SRGAP1, ST3GAL1, STAC, STEAP2, STIM1, SUMF2, SYT15, TBC1D13, TBC1D24, TBX2, TET3, TIGIT, TIMM50, TMED2, TMEM170A, TMEM184A, TMEM214, TMEM248, TMEM59, TMEM63C, TMTC1, TPM3, TRAF7, TRAPPC2, TRIM65, TRIM71, TSHZ2, TULP1, TVP23C, U2AF2, UNC13A, UNC5B, URM1, USH1G, USP2, UTP15, VASH1, VPS37C, VPS53, WBP1L, WFDC8, XIAP, XPC, YARS1, ZFP14, ZNF101, ZNF154, ZNF281, ZNF329, ZNF417, ZNF512B, ZNF566, ZNF587, ZNF619, ZNF641, ZNF701, ZNF703

Column: 13041_2026_1333_MOESM1_ESM.xlsx-Table_S10_AL_down_miRNA_mRNA-Unnamed_1
Genes (991): AADACL3, ABHD14B, ABHD18, ABHD2, ABL1, ABL2, ACACA, ACOX1, ACP3, ADAMTS14, ADAR, ADGRL1, ADIPOQ, ADIPOR2, ADPRH, ADRA2B, AGBL5, AGO1, AHCYL2, AKT1, ALDH9A1, ALG10B, ALG8, AMD1, AMER1, AMOTL1, ANGPT4, ANKRD13B, ANKRD28, ANKRD40, ANKRD45, ANKRD52, ANTXR2, AOPEP, AP1S1, AP2B1, AP2M1, APBB2, APOBEC3F, APOLD1, AQP6, ARF6, ARFGEF3, ARHGAP31, ARHGDIA, ARHGEF18, ARID2, ARL5B, ARL8A, ARMCX6, ARPP19, ARRB2, ASB16, ASH1L, ASPH, ASXL1, ASXL3, ATG9A, ATL2, ATL3, ATP1B4, ATP2A3, ATP6V1F, ATXN1, ATXN3, AURKA, B4GALT1, B4GALT5, BAHD1, BASP1, BCAT1, BCL2L1, BCL7A, BCL9L, BICDL1, BICRAL, BKGD, BLOC1S2, BNC2, BRIP1, BSDC1, BTBD9, BTF3L4, BTG2, C11orf58, C15orf40, C17orf75, C19orf47, C1orf115, C1orf50, C20orf96, C5orf24, CACHD1, CACNA1B, CACNA1C, CACNB1, CACNG8, CADM2, CALHM5, CALML3, CALR, CAMK2A, CAMK4, CAMLG, CAPN1, CAPZB, CARM1, CASKIN1, CASTOR2, CAVIN1, CBS, CBX2, CBX5, CBX6, CBX8, CCDC120, CCDC125, CCL22, CCL5, CCND1, CCNT1, CCSER2, CD200, CD200R1, CD226, CD276, CD28, CD3E, CD40LG, CDC14B, CDC42BPA, CDC42SE1, CDCP1, CDK14, CDK6, CDKAL1, CDKN1A, CELF1, CELSR2, CELSR3, CEP20, CEP350, CEP97, CERS2, CGNL1, CHCHD3, CHD3, CHD4, CHRDL1, CHST1, CHST6, CLCC1, CLEC2D, CLEC7A, CLIC4, CLIP2, CLN8, CLOCK, CLSPN, CMKLR1, CNBP, CNGA2, CNN3, CNNM4, CNOT6L, COL5A1, COPS7B, CPEB4, CPM, CPSF7, CRCP, CREB1, CREB3L2, CRIPT, CRY2, CSK, CTDSP1, CTDSP2, CTNND1, CTSE, CXorf38, CYP20A1, CYP4F11, CYP51A1, CYTH2, DAPK2, DBN1, DBT, DCAF7, DCX, DDA1, DDN, DDX39B, DDX3X, DDX6, DESI1, DHODH, DIAPH2, DIPK2B, DIRAS1, DIRAS2, DISC1, DNAJC24, DNAJC8, DNAL1, DPF1, DPP9, DPYSL5, DR1, DUSP19, DUSP4, DUSP7, DVL3, E2F2, E2F4, EEF2K, EFNB1, EIF4EBP1, EIF4EBP2, EIF5A, EIF5A2, EIF5AL1, ELAVL3, ELF3, ELFN2, ELN, ELOC, EMC1, EMID1, EMX2, EN2, ENTPD5, ENTPD7, EP300, EPB41L1, EPHB2, EPM2AIP1, ERCC1, ERG28, ERGIC1, ERI2, EVC, EVI5, EYA3, F2RL2, F2RL3, FAHD1, FAM168A, FAM227A, FAXC, FBRS, FBXL13, FBXL18, FBXL20, FBXO32, FBXO45, FBXW8, FEM1A, FGF9, FGFR1, FHIP1A, FKBP8, FMN1, FOSL1, FOSL2, FOXA1, FOXJ2, FOXK1, FOXP4, FOXRED2, FSCN1, FURIN, FXN, FZD6, G6PC3, GALNT6, GAP43, GAPVD1, GARIN1A, GATAD1, GATAD2B, GBA2, GCDH, GCFC2, GDI1, GFRAL, GGCX, GID4, GJC1, GK5, GLG1, GLO1, GLUL, GMEB2, GNB2, GNE, GNG4, GNL1, GOLGA2, GOLGA3, GP5, GPAT4, GPATCH2L, GPR155, GPR173, GPRC5A, GRAMD1B, GRB2, GRIK2, GRIN2A, GRIN2D, GRM3, GTF2H3, GTPBP1, GTPBP10, GTPBP2, H2AC8, H2BC21, H3-3B, H3-5, HACD4, HAND2, HAP1, HBEGF, HCFC1, HDDC2, HDGF, HDGFL3, HES6, HEXA, HEYL, HIC1, HIC2, HIGD2A, HIP1, HLA-DOA, HMGA1, HMGCS1, HNRNPA0, HNRNPAB, HNRNPC, HOOK3, HOXA7, HOXB5, HOXB6, HOXC4, HOXC8, HOXD8, HRH1, HRK, HS6ST1, HSP90AB1, HSPB6, HYCC2, ICA1L, IER5, IFFO2, IFI44L, IFNLR1, IGF1R, IGF2, IGFBP4, IGSF8, IKZF3, IKZF5, IL6R, IP6K1, IPO9, IQSEC2, IQSEC3, IRAG1, IRAK3, IRGQ, ITGA11, ITGA3, ITM2C, ITPRIPL2, IVD, JPH2, KANSL1, KAT6A, KCNE4, KCNH2, KCNK5, KCNK6, KCTD10, KCTD2, KDM2A, KDM7A, KHSRP, KIAA0513, KIAA2013, KLC2, KLF13, KLF8, KLHL21, KLHL26, KLK10, KLLN, KMT2D, KRAS, KREMEN1, KRT80, KSR2, LARP1, LASP1, LENG8, LETM2, LGSN, LIAS, LIMD1, LINGO3, LLGL1, LMNB2, LPCAT3, LPP, LRP10, LRRC2, LRRC20, LRRC47, LRRC58, LRTOMT, LSAMP, LSM3, LSP1, LUZP1, LYN, LYRM2, LZIC, MAP2K4, MAP3K2, MAP4K2, MAP7D1, MAPK1, MAPK1IP1L, MAPK6, MAPK8, MARCKSL1, MARK2, MARVELD2, MAT1A, MAVS, MAZ, MDFI, MDM2, MDM4, MEAF6, MEF2D, MEGF9, MEN1, METTL1, METTL15, METTL21A, METTL8, MEX3A, MFRP, MGAT5, MID1IP1, MIDN, MINDY2, MINK1, MKI67, MKNK2, MLEC, MLF2, MLLT1, MLX, MNT, MOB1B, MOB3A, MPP2, MPRIP, MRPS10, MSI1, MSI2, MSMO1, MSN, MSX2, MTFMT, MTHFR, MTMR10, MTRFR, MYADM, MYH14, MYH9, MYL12A, MYLK3, MYO5A, MYOCD, N4BP2, NAB2, NACC1, NACC2, NAV1, NAV2, NBL1, NCKAP5L, NCOR2, NCS1, NDRG1, NDUFA11, NDUFA2, NDUFAF3, NECTIN1, NEURL1B, NEUROD2, NFASC, NFAT5, NFIC, NFIX, NGFR, NHERF2, NIBAN2, NIPA2, NKAIN1, NKD1, NKIRAS2, NKX2-5, NLGN2, NLGN4X, NLN, NME6, NMNAT1, NMNAT2, NOLC1, NONO, NOTCH2NLA, NOVA2, NPR1, NPTXR, NR1H2, NRF1, NRG4, NRGN, NRIP3, NSD1, NTSR1, NUCB1, NUDT3, NUFIP2, NUP43, NUP50, NXN, NXPH3, OLA1, OLR1, OPA3, OPHN1, OPRM1, OR7D2, ORAI2, ORMDL3, OSBPL2, OTUB1, P2RX7, P3H2, PABPC1L2A, PABPC1L2B, PADI1, PALD1, PAPOLG, PARP11, PCGF3, PCYOX1, PDE4A, PDE4C, PDE7A, PDGFB, PDP2, PEDS1, PEDS1-UBE2V1, PEX26, PFKFB3, PGAM4, PGAM5, PGM2L1, PGPEP1, PHACTR4, PHC2, PHF12, PHLDA3, PHYHIP, PIAS2, PIGR, PIK3R2, PIP4K2C, PITPNA, PKHD1, PKM, PLAGL2, PLD3, PLEC, PLEKHA8, PLEKHG2, PLEKHH1, PLEKHM1, PLLP, PLXDC2, PLXNA1, PLXND1, PNMA2, PNPLA6, POLR2F, POMGNT1, POPDC1, POU2F1, POU2F2, PPARA, PPIF, PPP1R11, PPP1R1C, PPP1R9B, PPP2R1A, PPP2R1B, PPP2R5D, PPP6R1, PRDM10, PRELP, PRICKLE1, PRIM2, PRKAR2A, PRKCB, PRR12, PRRC2B, PRRT2, PRSS16, PSAP, PSMD11, PSME3, PTAR1, PTGES3L, PTGIS, PTMA, PTPA, PTPN9, PURB, QPCTL, QSOX1, RAB11B, RAB11FIP4, RAB15, RAB1A, RAB1B, RAB21, RAB3B, RAB3IP, RAB5B, RAB5C, RABGAP1L, RAD51B, RALY, RANBP10, RAP1GAP2, RARS2, RASA4, RASD1, RBL1, RBM23, RBMS2, RCE1, RDX, REEP5, RELCH, REPIN1, RFT1, RGS5, RGS6, RHOA, RHOF, RIMOC1, RNF111, RNF125, RNF157, RNF185, RNF187, RNF216, RNF24, RNF40, RNPS1, RPL28, RPL7L1, RPP25, RPRD2, RPS6KA3, RTKN2, RTP4, RUNX3, S100A16, S1PR2, SACK1F, SACK1H, SALL2, SAMD10, SAMD4B, SAMD5, SAMD8, SAR1A, SBNO1, SC5D, SCAMP2, SCAMP4, SCD, SCN2B, SCNM1, SCRT1, SCUBE1, SDC4, SDK1, SDK2, SEC14L4, SEC16A, SEC22C, SENP5, SEPTIN6, SERF2, SERTAD2, SESN2, SESN3, SESTD1, SET, SETBP1, SETD1A, SETD7, SF3B3, SFMBT2, SFN, SH3PXD2A, SH3TC2, SHISA2, SHISA6, SHMT2, SIK2, SIRPA, SIX3, SLC10A3, SLC10A7, SLC11A2, SLC12A6, SLC16A4, SLC19A3, SLC1A1, SLC25A22, SLC25A34, SLC25A45, SLC25A6, SLC2A8, SLC34A2, SLC35E1, SLC35F6, SLC38A1, SLC38A7, SLC38A9, SLC39A11, SLC47A1, SLC48A1, SLC5A5, SLC6A17, SLC6A4, SLC6A8, SLC7A1, SLC9A8, SLFN13, SMAD4, SMARCD1, SMARCE1, SMC1A, SMG1, SMIM14, SMTN, SMTNL2, SMU1, SMYD5, SNAP25, SNAPIN, SNRPD3, SNX19, SNX27, SOCS7, SOX12, SP1, SPATA2, SPON2, SPOP, SPRY3, SPRY4, SPSB1, SRCIN1, SREBF1, SRF, SRGAP1, SRPRA, SRSF12, ST3GAL2, STAT3, STK11, STK35, STK4, STMN3, STPG1, STRN4, STX1A, SUB1, SUCO, SUMF2, SUSD6, SUV39H1, SYNGR1, SYNJ2BP, SYNRG, SYT7, SZRD1, TAF8, TAOK1, TASL, TASOR, TBC1D13, TBC1D16, TBC1D28, TBL1XR1, TBXA2R, TCEANC2, TCOF1, TCTN2, TENM1, TENM4, TES, TESPA1, TET3, TFAP2B, TFAP4, TGFBR1, TGFBR3L, THAP6, THEM6, TIGD6, TIGIT, TIPE1, TJP3, TK1, TLCD2, TLCD4, TM9SF3, TMCO1, TMED10, TMED4, TMEM109, TMEM120B, TMEM127, TMEM138, TMEM184B, TMEM184C, TMEM209, TMEM214, TMEM239, TMEM43, TMEM51, TMEM54, TMEM63C, TMTC1, TMX4, TNNI1, TNPO2, TNRC6A, TNRC6B, TNRC6C, TNS1, TOB2, TOLLIP, TOR1AIP2, TOR4A, TP53, TPM3, TPPP, TRAF3IP2, TRAF6, TRAPPC10, TRAPPC2, TRIM13, TRIM44, TRIM58, TRIM72, TRMT9B, TRPC4AP, TSC22D3, TSHZ2, TSKU, TSLIG2, TSPAN6, TSPYL1, TSPYL4, TXLNA, TXNIP, TXNL4B, TYRO3, UBE2D3, UBE2D4, UBE2N, UBE2V1, UBE2Z, UBL3, UBL5, UBLCP1, UBOX5, UBTF, UBXN2A, UBXN2B, UGT2B28, UHMK1, ULK2, UNC119B, UNC13A, UNC5B, UNK, URM1, USB1, USF2, USP12, USP46, VASH1, VDAC2, VDR, VEGFA, VGF, VPS33A, VPS35, VPS37C, VPS37D, VPS53, VSTM4, WASF2, WBP2, WDR73, WDR82, WDTC1, WEE1, WNT7B, WNT9B, XPNPEP3, XRCC6, YARS1, YWHAE, ZBTB20, ZBTB47, ZBTB7A, ZBTB7B, ZC3H12D, ZC3H7B, ZCCHC24, ZCCHC3, ZCCHC8, ZDHHC20, ZFP14, ZFP36L1, ZFYVE27, ZG16, ZMIZ1, ZMYND11, ZNF207, ZNF208, ZNF250, ZNF260, ZNF329, ZNF34, ZNF385A, ZNF417, ZNF426, ZNF436, ZNF445, ZNF451, ZNF460, ZNF468, ZNF490, ZNF500, ZNF507, ZNF516, ZNF518B, ZNF544, ZNF548, ZNF557, ZNF563, ZNF587, ZNF609, ZNF652, ZNF664, ZNF665, ZNF674, ZNF701, ZNF710, ZNF791, ZNF827, ZNF99

Column: 13041_2026_1333_MOESM1_ESM.xlsx-Table_S11_AL_up_miRNA_mRNA-Unnamed_1
Genes (285): ABHD5, ABL2, ACVRL1, AGO1, AGO3, AKAP1, AKT1S1, ALDH9A1, ANGPT4, APAF1, ARHGDIA, ARID2, ARPP19, ARSA, ASB6, ATM, BLOC1S3, BTN3A2, C10orf67, C15orf40, C1orf174, C1orf50, CACNG8, CADM2, CASTOR2, CBFA2T2, CBX6, CCL22, CCNF, CD209, CD226, CDK6, CDKAL1, CELF1, CENPN, CEP97, CHCHD3, CLCC1, CLOCK, CLSTN1, CNEP1R1, COPA, CSK, CTNND1, CUBN, CYBRD1, CYP20A1, DBT, DCAF7, DCD, DDX3X, DEGS1, DFFB, DIAPH2, DNAJC10, ELK1, ENAH, EVI5, FAXC, FBRS, FBXO45, FBXW2, FBXW8, FGF19, FHL2, FOSL1, FOXK1, GALNT10, GALNT6, GCLM, GJA5, GK5, GLUL, GOLGA3, GPRC5A, GTF2F1, GTF3C1, GTPBP10, HBEGF, HDAC5, HOOK3, HOXB6, HYCC2, IBA57, IDS, IER5, IKZF3, ILK, IP6K1, IRGQ, ITPRIPL2, KAT6A, KDM2A, KDM6B, KLHL15, KLK10, KLK4, KNL1, LACTB, LGSN, LIN7C, LLGL1, LRPAP1, LRTOMT, LUZP1, LYN, MAFF, MAN2B2, MAP2K4, MAP2K7, MAP3K9, MAPK1IP1L, MAPK8IP3, MAVS, MCC, MED17, MEF2D, MEMO1, METTL2B, MFN2, MIDEAS, MLF2, MLLT1, MLX, MPRIP, MTMR6, MXRA7, MYL12A, NAB2, NCEH1, NCKAP5L, NDEL1, NDOR1, NECTIN1, NEURL1, NF2, NFIC, NFIX, NIBAN2, NIPA2, NKD1, NMUR1, NPR1, NR1D2, NR4A3, NSD1, NT5DC3, NUS1, OAS2, OLA1, OLFML2A, ORAI2, PAK4, PCSK6, PDP2, PDPK1, PEG10, PFN2, PGPEP1, PHACTR4, PHF19, PHF8, PIP4K2C, PLAGL2, PLEKHM3, PLXDC2, PNMA8B, POLR1G, POU2F2, PPM1D, PPP1R11, PPP1R9B, PPP2R1B, PRKCA, PRKCB, PTGIS, PTPN2, RAB11FIP1, RAD54L2, RAP1GAP2, RASA4, REL, REXO1, RGS19, RGS6, RHOA, RNF125, RNF170, RNF24, RNF4, RTL8A, SAMD4B, SAMD5, SC5D, SCN2B, SEC14L4, SEC22C, SEPTIN14, SERTAD2, SETD7, SHOX, SLC11A2, SLC12A7, SLC26A2, SLC27A1, SLC35E1, SLC35E2B, SLC39A11, SLC39A9, SLC4A1, SLC60A1, SLC7A5, SLC9A8, SNX27, SNX3, SOAT1, SOCS7, SOD2, SPIB, SRGAP1, ST3GAL1, STAC, STEAP2, STIM1, SUMF2, SUMO2, SYT15, TBC1D13, TBC1D24, TBX2, TENM1, TET3, TIGIT, TIMM50, TMCO1, TMED2, TMEM170A, TMEM184A, TMEM214, TMEM248, TMEM59, TMEM63C, TMTC1, TNRC6B, TNS1, TPM3, TRAF7, TRAPPC2, TRIM65, TRIM71, TSHZ2, TULP1, TVP23C, U2AF2, UBE2A, UNC13A, UNC5B, URM1, USH1G, USP2, UTP15, VASH1, VMA12, VPS37C, VPS53, WBP1L, WFDC8, XIAP, XPC, YARS1, ZFP14, ZMAT3, ZNF101, ZNF154, ZNF281, ZNF329, ZNF417, ZNF512B, ZNF566, ZNF587, ZNF619, ZNF641, ZNF701, ZNF703, ZNF704

Column: 13041_2026_1333_MOESM1_ESM.xlsx-Table_S12_IL_down_miRNA_mRNA-Unnamed_1
Genes (946): AADACL3, ABHD14B, ABHD18, ABHD2, ABL1, ABL2, ACACA, ACOX1, ACP3, ADAMTS14, ADAR, ADGRL1, ADIPOQ, ADIPOR2, ADPRH, AGBL5, AGO1, AHCYL2, AKT1, ALDH9A1, ALG10B, ALG8, AMD1, AMER1, ANGPT4, ANKRD13B, ANKRD28, ANKRD40, ANKRD45, ANKRD52, ANTXR2, AOPEP, AP1S1, AP2B1, AP2M1, APBB2, APOBEC3F, APOLD1, AQP6, ARF6, ARHGAP31, ARHGDIA, ARHGEF18, ARID2, ARL5B, ARL8A, ARMCX6, ARPP19, ARRB2, ASB16, ASH1L, ASPH, ASXL1, ASXL3, ATG9A, ATL2, ATL3, ATP1B4, ATP2A3, ATP2B4, ATP6V1F, ATXN1, ATXN3, AURKA, B4GALT1, B4GALT5, BAHD1, BASP1, BCAT1, BCL2L1, BCL7A, BCL9L, BICDL1, BICRAL, BKGD, BLOC1S2, BRIP1, BSDC1, BTBD9, BTF3L4, BTG2, C11orf58, C15orf40, C17orf75, C19orf47, C1orf115, C1orf50, C20orf96, C5orf24, CACNA1B, CACNB1, CACNG8, CADM2, CALHM5, CALML3, CALR, CAMK2A, CAMK4, CAMLG, CAPN1, CAPZB, CARM1, CASKIN1, CASTOR2, CAVIN1, CBS, CBX2, CBX6, CBX8, CCDC120, CCDC125, CCL22, CCL5, CCND1, CCNT1, CCSER2, CD200, CD200R1, CD226, CD276, CD28, CD3E, CD40LG, CDC14B, CDC42BPA, CDC42SE1, CDCP1, CDK14, CDK6, CDKAL1, CDKN1A, CELF1, CELSR2, CELSR3, CEP20, CEP350, CEP97, CERS2, CGNL1, CHCHD3, CHD3, CHD4, CHRDL1, CHST1, CHST6, CLCC1, CLEC2D, CLEC7A, CLIC4, CLIP2, CLN8, CLOCK, CLSPN, CNBP, CNGA2, CNN3, CNNM4, CNOT6L, COL5A1, COPS7B, CPEB4, CPM, CPSF7, CRCP, CREB1, CREB3L2, CRIPT, CRY2, CSK, CTDSP1, CTDSP2, CTNND1, CTSE, CXorf38, CYP20A1, CYP4F11, CYP51A1, CYTH2, DAPK2, DBN1, DBT, DCAF7, DCP2, DCX, DDA1, DDN, DDX39B, DDX3X, DDX6, DESI1, DHODH, DIAPH2, DIPK2B, DIRAS1, DIRAS2, DISC1, DNAJC24, DNAJC8, DNAL1, DPF1, DPP9, DPYSL5, DUSP19, DUSP4, DUSP7, DVL3, E2F2, E2F4, EBF1, EEF2K, EFNB1, EIF4EBP1, EIF4EBP2, EIF5A2, ELAVL3, ELF3, ELFN2, ELN, ELOC, EMC1, EMID1, EMX2, EN2, ENTPD5, ENTPD7, EP300, EPB41L1, EPHB2, EPM2AIP1, ERCC1, ERG28, ERGIC1, ERI2, EVC, EVI5, EYA3, F2RL2, F2RL3, FAHD1, FAM168A, FAXC, FBRS, FBXL13, FBXL18, FBXL20, FBXO32, FBXO45, FBXW8, FEM1A, FGF9, FGFR1, FHIP1A, FKBP8, FMN1, FOSL1, FOSL2, FOXA1, FOXJ2, FOXK1, FOXP4, FOXRED2, FSCN1, FURIN, FXN, FZD6, G6PC3, GAB1, GALNT6, GAP43, GAPVD1, GARIN1A, GATAD1, GATAD2B, GBA2, GCDH, GCFC2, GDI1, GFRAL, GGCX, GID4, GJC1, GK5, GLG1, GLO1, GLUL, GMEB2, GNB2, GNE, GNG4, GNL1, GOLGA2, GOLGA3, GP5, GPAT4, GPATCH2L, GPR155, GPR173, GPRC5A, GRAMD1B, GRB2, GRIK2, GRIN2D, GRM3, GTF2H3, GTPBP1, GTPBP10, GTPBP2, H2AC8, H2BC21, H3-3B, H3-5, HACD4, HAND2, HAP1, HBEGF, HCFC1, HDDC2, HDGF, HDGFL3, HES6, HEXA, HEYL, HIC2, HIGD2A, HIP1, HLA-DOA, HMGA1, HMGCS1, HNRNPA0, HNRNPAB, HNRNPC, HOOK3, HOXA7, HOXB5, HOXB6, HOXC4, HOXC8, HOXD8, HRH1, HRK, HS6ST1, HSP90AB1, HSPB6, HYCC2, ICA1L, IER5, IFFO2, IFI44L, IFNLR1, IGF1R, IGF2, IGFBP4, IGSF8, IKZF3, IKZF5, IL6R, IP6K1, IPO9, IQSEC2, IQSEC3, IRAG1, IRAK3, IRGQ, ITGA11, ITGA3, ITM2C, ITPRIPL2, IVD, JPH2, KANSL1, KAT6A, KCNE4, KCNH2, KCNK5, KCNK6, KCTD10, KCTD2, KDM2A, KHSRP, KIAA0513, KIAA2013, KLC2, KLF13, KLF8, KLHL21, KLHL26, KLK10, KLLN, KMT2D, KREMEN1, KRT80, KSR2, LARP1, LASP1, LCOR, LENG8, LETM2, LGSN, LIAS, LIMD1, LINGO3, LLGL1, LMNB2, LPCAT3, LPP, LRP10, LRRC20, LRRC47, LRRC58, LRTOMT, LSM3, LSP1, LUZP1, LYN, LZIC, MAP2K4, MAP4K2, MAP7, MAP7D1, MAPK1, MAPK1IP1L, MAPK6, MARCKSL1, MARK2, MARVELD2, MAT1A, MAVS, MAZ, MDFI, MDM2, MDM4, MEAF6, MEF2D, MEN1, METTL1, METTL21A, METTL8, MEX3A, MGAT5, MID1IP1, MIDN, MINDY2, MINK1, MKI67, MKNK2, MLEC, MLF2, MLLT1, MLX, MNT, MOB1B, MOB3A, MPP2, MPRIP, MRPS10, MSI1, MSI2, MSMO1, MSN, MSX2, MTFMT, MTHFR, MTMR10, MTRFR, MYADM, MYH14, MYH9, MYL12A, MYLK3, MYO5A, N4BP2, NAB2, NACC1, NACC2, NAV1, NAV2, NBL1, NCKAP5L, NCOR2, NCS1, NDRG1, NDUFA11, NDUFA2, NDUFAF3, NECTIN1, NEURL1B, NEUROD2, NFASC, NFAT5, NFIC, NFIX, NGFR, NHERF2, NIBAN2, NIPA2, NKAIN1, NKD1, NKX2-5, NLGN2, NLGN4X, NLN, NME6, NMNAT1, NMNAT2, NOLC1, NONO, NOTCH2NLA, NOVA2, NPR1, NPTXR, NR1H2, NRF1, NRGN, NRIP3, NSD1, NTSR1, NUCB1, NUDT3, NUFIP2, NUP43, NUP50, NXN, NXPH3, OLA1, OLR1, OPA3, OPHN1, OPRM1, OR7D2, ORAI2, ORMDL3, OSBPL2, OTUB1, P2RX7, P3H2, PABPC1L2A, PABPC1L2B, PADI1, PAPOLG, PARP11, PCGF3, PCYOX1, PDE4A, PDE4C, PDE7A, PDGFB, PDP2, PEDS1, PEDS1-UBE2V1, PEX26, PFKFB3, PGAM4, PGAM5, PGM2L1, PGPEP1, PHACTR4, PHC2, PHF12, PHLDA3, PHYHIP, PIAS2, PIGR, PIK3R2, PIP4K2C, PITPNA, PKHD1, PKM, PLAGL2, PLD3, PLEC, PLEKHG2, PLEKHH1, PLEKHM1, PLLP, PLXDC2, PLXNA1, PLXND1, PNMA2, PNPLA6, POLR2F, POMGNT1, POPDC1, POU2F1, POU2F2, PPARA, PPIF, PPP1R11, PPP1R1C, PPP1R9B, PPP2R1A, PPP2R1B, PPP2R5D, PPP6R1, PRDM10, PRELP, PRICKLE1, PRIM2, PRKAR2A, PRKCB, PRPF40B, PRR12, PRRC2B, PRRT2, PRSS16, PSAP, PSMD11, PSME3, PTGES3L, PTGIS, PTMA, PTPA, PTPN9, PURB, QPCTL, QSOX1, RAB11B, RAB11FIP4, RAB15, RAB1B, RAB21, RAB3B, RAB5B, RAB5C, RABGAP1L, RAD51B, RALY, RAP1GAP2, RARS2, RASA4, RASD1, RBL1, RBM23, RBMS2, RCE1, RDX, REEP5, RELCH, REPIN1, RFT1, RGS5, RGS6, RHOF, RIMOC1, RNF111, RNF125, RNF157, RNF185, RNF187, RNF216, RNF24, RNF40, RNPS1, RPL28, RPL7L1, RPP25, RPRD2, RPS6KA3, RTKN2, RTP4, RUNX3, S100A16, S1PR2, SACK1F, SACK1H, SALL2, SAMD10, SAMD4B, SAMD5, SAMD8, SAR1A, SBNO1, SC5D, SCAMP2, SCAMP4, SCD, SCN2B, SCNM1, SCRT1, SCUBE1, SDC4, SDK1, SDK2, SEC14L4, SEC22C, SENP5, SEPTIN6, SERTAD2, SESN2, SESN3, SESTD1, SET, SETBP1, SETD1A, SETD7, SF3B3, SFMBT2, SFN, SH3PXD2A, SH3TC2, SHISA2, SHISA6, SHMT2, SIK2, SIRPA, SIX3, SLC10A3, SLC10A7, SLC11A2, SLC12A6, SLC16A4, SLC19A3, SLC25A22, SLC25A34, SLC25A45, SLC25A6, SLC2A8, SLC34A2, SLC35E1, SLC35F6, SLC38A1, SLC38A7, SLC39A11, SLC47A1, SLC48A1, SLC5A5, SLC6A17, SLC6A4, SLC6A8, SLC7A1, SLC9A8, SLFN13, SMAD4, SMARCD1, SMARCE1, SMC1A, SMIM14, SMTN, SMTNL2, SMU1, SMYD5, SNAP25, SNAPIN, SNRPD3, SNX19, SNX27, SOCS7, SOX12, SP1, SPATA2, SPON2, SPOP, SPRY3, SPRY4, SPSB1, SRCIN1, SREBF1, SRF, SRGAP1, ST3GAL2, STAT3, STK11, STK35, STK4, STMN3, STPG1, STRN4, STX1A, SUCO, SUMF2, SUSD6, SUV39H1, SYNGR1, SYNJ2BP, SYT7, SZRD1, TAF8, TAOK1, TASL, TASOR, TBC1D13, TBC1D16, TBC1D28, TBL1XR1, TBXA2R, TCEANC2, TCOF1, TCTN2, TENM1, TENM4, TES, TESPA1, TET3, TFAP2B, TFAP4, TGFBR1, TGFBR3L, THAP6, TIGD6, TIGIT, TIPE1, TJP3, TK1, TLCD2, TLCD4, TMCO1, TMED10, TMED4, TMEM120B, TMEM127, TMEM138, TMEM184B, TMEM184C, TMEM209, TMEM214, TMEM239, TMEM43, TMEM51, TMEM54, TMEM63C, TMTC1, TMX4, TNNI1, TNPO2, TNRC6A, TNRC6B, TNRC6C, TNS1, TOB2, TOLLIP, TOR1AIP2, TOR4A, TP53, TPM3, TPPP, TRAF3IP2, TRAF6, TRAPPC10, TRAPPC2, TRIM13, TRIM44, TRIM58, TRIM72, TRMT9B, TRPC4AP, TSC22D3, TSHZ2, TSKU, TSLIG2, TSPAN6, TSPYL1, TSPYL4, TXLNA, TXNIP, TXNL4B, TYRO3, UBE2D3, UBE2D4, UBE2N, UBE2V1, UBE2Z, UBL3, UBL5, UBLCP1, UBOX5, UBTF, UBXN2A, UBXN2B, UHMK1, ULK2, UNC119B, UNC13A, UNC5B, UNK, URM1, USB1, USF2, USP12, VASH1, VDAC2, VDR, VEGFA, VGF, VPS33A, VPS35, VPS37C, VPS37D, VPS53, VSTM4, WASF2, WBP2, WDR73, WDR82, WDTC1, WEE1, WNT7B, WNT9B, XPNPEP3, XRCC6, YARS1, YWHAE, ZBTB20, ZBTB47, ZBTB7A, ZBTB7B, ZC3H12D, ZC3H7B, ZCCHC24, ZCCHC3, ZCCHC8, ZFP14, ZFP36L1, ZFYVE27, ZMIZ1, ZMYND11, ZNF207, ZNF208, ZNF250, ZNF329, ZNF34, ZNF385A, ZNF417, ZNF426, ZNF436, ZNF445, ZNF451, ZNF460, ZNF468, ZNF490, ZNF500, ZNF507, ZNF516, ZNF544, ZNF548, ZNF557, ZNF563, ZNF587, ZNF609, ZNF652, ZNF664, ZNF665, ZNF674, ZNF701, ZNF710, ZNF791, ZNF827, ZNF99

Column: 13041_2026_1333_MOESM1_ESM.xlsx-Table_S13_IL_up_miRNA_mRNA-Unnamed_1
Genes (23): AGO1, ARID2, ARPP19, C15orf40, CD226, DCAF7, DDX3X, DIAPH2, FAXC, HBEGF, IER5, ITPRIPL2, LGSN, PRKCB, SAMD5, SC5D, SERTAD2, SETD7, TENM1, TMCO1, TNRC6B, TNS1, TSHZ2

Column: 13041_2026_1333_MOESM1_ESM.xlsx-Table_S14_CA_down_miRNA_mRNA-Unnamed_1
Genes (36): AGO1, ARF6, ARID2, ARPP19, BAHD1, BTBD9, C15orf40, CAMK4, CD226, DCAF7, DDX3X, DIAPH2, FAXC, GTPBP10, HBEGF, HCFC1, IER5, ITPRIPL2, LGSN, NSD1, PRKCB, SAMD5, SC5D, SERTAD2, SETD7, SH3PXD2A, SP1, TBC1D16, TENM1, TENM4, TMCO1, TNRC6B, TNS1, TSHZ2, ZNF652, ZNF664

Column: 13041_2026_1333_MOESM1_ESM.xlsx-Table_S15_CA_up_miRNA_mRNA-Unnamed_1
Genes (110): ADIPOR2, AGO1, AKT1S1, ANKRD28, ARF6, ARID2, ARPP19, ASB6, ASH1L, ATXN1, C15orf40, C1orf115, CACNG8, CBX6, CCNF, CD200, CD226, CYP4F11, DCAF7, DDX3X, DIAPH2, ELAVL3, EMX2, ENTPD5, FAXC, FBXL20, FBXW8, FGF19, FGF9, FMN1, FOXK1, GK5, HBEGF, HLA-DOA, HRH1, HRK, IER5, IFI44L, ITPRIPL2, KCNK6, KDM6B, KLF13, KLK4, LGSN, LLGL1, LPP, LSM3, LZIC, MAN2B2, MAP3K9, MLLT1, MYL12A, N4BP2, NAV2, NCKAP5L, NDOR1, NECTIN1, NEURL1B, NF2, NFIC, NFIX, NLGN4X, NLN, NUDT3, OPRM1, PHF19, PKHD1, POU2F1, POU2F2, PPP1R11, PRDM10, PRKCB, RAD54L2, RDX, REXO1, RHOA, RNF4, SAMD4B, SAMD5, SC5D, SERTAD2, SETD7, SH3PXD2A, SIK2, SLC12A7, SLC6A8, SMIM14, SOCS7, SPOP, SPRY3, STAC, STAT3, TENM1, TET3, TMCO1, TMEM63C, TMX4, TNRC6B, TNS1, TRAF7, TSHZ2, U2AF2, UHMK1, XPC, ZBTB20, ZNF207, ZNF208, ZNF468, ZNF703, ZNF791
